Source: Rummagene, which extracts columns of genes from supplementary tables. Genes are given as human symbols even where the study used another organism, and not in the table's order.

Genes (8): BCL11A, HDAC4, HNRNPK, NUP43, RORA, RPA1, TOP2B, XRCC4
Column: SYB2-20-e70053-s001.xlsx-Sup-Table_1-Unnamed_1

Paper: PMC12858257
